Paper: PMC9635159
Source: Rummagene, which extracts columns of genes from supplementary tables. Genes are given as human symbols even where the study used another organism, and not in the table's order.

Column: 12935_2022_2737_MOESM1_ESM.xlsx-Table_S5-Unnamed_7
Caption: Among the **1**  Additional file 1.Details of the PAAD samples in the TCGA cohort (n=185). The red marked samples were excluded from the analysis. Highlighted samples wre used in discovery cohort
Genes (89): SBNO2 DIP2C OGDH KCNJ5 NELL1 B3GALT4 PML F7 CPT1A SLC35F2 ERN1 NFE2L3 PHACTR1 FOXI2 BIN1 THADA ADCY3 ADAP1 RASSF1 GSC2 BCAS3 BHLHE23 EHBP1L1 PARP4 TRH H6PD GABRR2 ABHD8 ZNF467 SLITRK3 CCNA1 RASA3 OAS2 RTEL1 C9orf50 ZIC4 SIGIRR OPRK1 PRDM16 ACTN2 GAL3ST3 LHX1 NRTN CLIC5 TBC1D14 PTPRN2 SPRED2 NPY ZIC1 CPEB1 MX2 FOXE1 IRF4 KCNA3 TM6SF1 TCERG1L SLC6A3 RPTOR TTBK1 CRYGD KCNA6 PBX1 FNDC1 APOBEC3D BMP4 CUX1 VSTM2A CAMK1D EFCC1 PIK3CD FOXG1 SEPTIN9 HIVEP3 PSD3 EGR3 HOXA10 SLC17A9 HLA-A HMX3 FAIM2 ZC3H12D BICD2 CACNB2 TWIST1 GRM7 UBXN11 GALR1 APOL3 MB21D2

Column: 12935_2022_2737_MOESM1_ESM.xlsx-Table_S6-Unnamed_4
Caption: Among the **1**  Additional file 1.Details of the PAAD samples in the TCGA cohort (n=185). The red marked samples were excluded from the analysis. Highlighted samples wre used in discovery cohort
Genes (44): TWIST1 FOXE1 SLC35F2 PIK3CD MB21D2 GALR1 TM6SF1 EFCC1 HOXA10 PTPRN2 DIP2C VSTM2A PARP4 SLC6A3 OGDH FOXG1 ZIC4 TTBK1 IRF4 TCERG1L CPEB1 GRM7 FOXI2 GSC2 BHLHE23 CACNB2 KCNJ5 CUX1 CAMK1D F7 RB1CC1 CRYGD C9orf50 ACTN2 EGR3 ADAP1 NPY TRH GAL3ST3 HMX3 FAIM2 LHX1 BMP4 SPRED2

Column: 12935_2022_2737_MOESM1_ESM.xlsx-Table_S7-Unnamed_7
Caption: Among the **1**  Additional file 1.Details of the PAAD samples in the TCGA cohort (n=185). The red marked samples were excluded from the analysis. Highlighted samples wre used in discovery cohort
Genes (44): DIP2C PRDM16 HIVEP3 SIGIRR ABHD8 HLA-A MX2 PHACTR1 OPRK1 B3GALT4 SBNO2 BIN1 NFE2L3 FOXE1 APOBEC3D BMP4 RASA3 ERN1 THADA PSD3 ZIC1 EHBP1L1 CLIC5 NRTN TBC1D14 BICD2 H6PD APOL3 ZNF467 PML RPTOR SLITRK3 RASSF1 PBX1 RTEL1 BCAS3 OAS2 CPT1A ADCY3 ZC3H12D SLC17A9 FNDC1 NELL1 GABRR2

Column: 12935_2022_2737_MOESM1_ESM.xlsx-Table_S8-TableS_8_Details_of_the_91_genes_with_differential_methylation_gDMs_red_hypomethylated_green_hypermethylated_blue_significantly_different
Caption: Among the **1**  Additional file 1.Details of the PAAD samples in the TCGA cohort (n=185). The red marked samples were excluded from the analysis. Highlighted samples wre used in discovery cohort
Genes (88): FAIM2 PRDM16 BICD2 SLC35F2 GSC2 GABRR2 NRTN RPTOR PARP4 PTPRN2 BCAS3 SIGIRR ACTN2 EHBP1L1 SBNO2 ADCY3 F7 CLIC5 RTEL1 APOBEC3D TCERG1L MB21D2 H6PD LHX1 TM6SF1 CPEB1 GRM7 CUX1 GALR1 KCNJ5 IRF4 SLITRK3 EFCC1 CRYGD PSD3 PML SPRED2 BMP4 FOXI2 TBC1D14 THADA KCNA3 PHACTR1 NPY CAMK1D OGDH UBXN11 B3GALT4 HLA-A MX2 ZNF467 APOL3 RASA3 SLC6A3 ABHD8 ZIC4 ZC3H12D TRH VSTM2A CCNA1 CACNB2 KCNA6 RASSF1 FOXG1 BHLHE23 OAS2 BIN1 FOXE1 OPRK1 ADAP1 TWIST1 SLC17A9 HMX3 C9orf50 PIK3CD PBX1 EGR3 CPT1A NFE2L3 GAL3ST3 FNDC1 NELL1 ERN1 HIVEP3 DIP2C TTBK1 HOXA10 ZIC1

Column: 12935_2022_2737_MOESM1_ESM.xlsx-Table_S9-Table_S9_Primer_sequences
Caption: Among the **1**  Additional file 1.Details of the PAAD samples in the TCGA cohort (n=185). The red marked samples were excluded from the analysis. Highlighted samples wre used in discovery cohort
Genes (10): FOXE1 MX2 SLITRK3 GALR1 FAIM2 NPY KCNA6 SIGIRR RASSF1 IRF4

Column: 12935_2022_2737_MOESM1_ESM.xlsx-Table_S12-Table_S12_Comparison_of_methylation_status_and_gene_expression_status_of_selected_genes_mapped_to_enriched_pathway_in_pancreatic_cancer
Caption: Among the **1**  Additional file 1.Details of the PAAD samples in the TCGA cohort (n=185). The red marked samples were excluded from the analysis. Highlighted samples wre used in discovery cohort
Genes (9): RASSF1 SIGIRR IRF4 KCNJ5 KCNA3 TWIST1 OAS2 KCNA6 FOXG1
